Paper: PMC12679673
Gene lists read by software from the paper's tables and supplementary files (Rummagene). Names were converted to human gene symbols, whatever the organism studied; row order is not kept.

Column: JOCD-24-e70559-s001.pdf-0-Gene_name
Genes (11): IFNG, GAPDH, IL1B, CXCL8, MMP1, TNF, COL1A1, IL6, COL3A1, FN1, TGFB1
